Paper: PMC10882688
Source: Rummagene, which extracts columns of genes from supplementary tables. Genes are given as human symbols even where the study used another organism, and not in the table's order.

Column: ao3c08526_si_001.pdf-29-Atom
Genes (12): BBS9, C12orf57, C2, C3, C4A, C5, C6, C7, C9, SSNA1, SUPT20H, TBL1XR1
